Source: Rummagene, which extracts columns of genes from supplementary tables. Genes are given as human symbols even where the study used another organism, and not in the table's order.

Genes (6): GP9, GP5, GP6, CD36, GTPBP1, GP2
Column: 1471-2296-15-127.nxml--Unnamed_0
Caption: We conducted telephone interviews with **1**  Participant and practice demographicsPN1PN2PN3PN4PN5PN6PN7PN8

Genes (5): SCN8A, NANOGP8, APP, SCN10A, SCN11A
Column: 1471-2296-15-127.nxml--Unnamed_5
Caption: We conducted telephone interviews with **1**  Participant and practice demographicsPN1PN2PN3PN4PN5PN6PN7PN8

Paper: PMC4096584
